Paper: PMC11588665 (part 2 of 3)
Source: Rummagene, which extracts columns of genes from supplementary tables. Genes are given as human symbols even where the study used another organism, and not in the table's order.

Column: 41590_2024_2018_MOESM2_ESM.xlsx-Supplementary_Table_3-Unnamed_83
Genes (30): HILPDA, ACTB, SLC29A1, GPR18, ITGA2, RAC2, CCL5, ZNF367, ANP32B, THG1L, CISH, TMEM156, NRARP, CEP97, CSTB, ZKSCAN8, SRC, LTB, IL32, GZMA, CLEC12A, HAVCR2, BRPF3, ACTG1, DNAL1, ZNF532, PDCD1, YWHAH, ANXA2, KRTAP12-3

Column: 41590_2024_2018_MOESM2_ESM.xlsx-Supplementary_Table_3-Unnamed_84
Genes (23): SAT2, CRYBG1, RANBP2, SRGAP3, AHNAK, SREBF2, TRABD2A, RAB11FIP1, SOX4, ZBTB16, MIB2, SLAMF1, GIMAP8, PTPN14, RORA, CLEC2B, BACH2, HDAC9, KLRB1, UBASH3B, SPTBN1, ITGB7, NOSIP

Column: 41590_2024_2018_MOESM2_ESM.xlsx-Supplementary_Table_3-Unnamed_85
Genes (28): AREG, ISCA1, FOSL2, EOLA1, CREM, TUBB2A, TNFSF11, FTH1, BORCS5, VPS37B, CXCR4, JMY, GABARAPL1, UAP1, DLGAP2, WDR74, PFKFB3, SC5D, TUBA4A, ERRFI1, AVPI1, GLA, SAT1, SLC25A19, INSIG1, KPNA2, CYCS, IL7R

Column: 41590_2024_2018_MOESM2_ESM.xlsx-Supplementary_Table_3-Unnamed_86
Genes (26): NR4A1, EGR1, SGK1, CSKMT, FOSB, DUSP1, RHOB, ZFP36L1, KLF4, FOS, DNAJB1, HSP90AA1, CD69, EGR3, IER2, SERTAD1, HSPA2, GADD45G, HSPH1, GADD45B, NEU1, JUN, HSPA1B, ID2, HSPA1A, ATF3

Column: 41590_2024_2018_MOESM2_ESM.xlsx-Supplementary_Table_3-Unnamed_87
Genes (29): NCR3, TXNIP, IFITM1, SELL, IL32, EVI2B, GIMAP5, GIMAP1, GASK1B, GIMAP7, ZYX, ACSL6, LIME1, TPRG1, DENND10, MATK, FXYD1, RCSD1, LGALS9, MAL, LTB, SLFN5, CNN2, GIMAP4, LIMS2, PRCP, DENND6B, FLT3LG, RPS6KA1

Column: 41590_2024_2018_MOESM2_ESM.xlsx-Supplementary_Table_3-Unnamed_88
Genes (24): FAM43A, FGF18, ICA1, PLS3, BTNL8, HMOX1, MGLL, IGFL2, SMCO4, TOX2, NMB, SEC11C, FBXO27, INHBA, NUCB2, APOBEC3C, SNAP25, APOBEC3G, LAIR2, RASD2, ZCCHC12, PRDX1, RAB32, CAV1

Column: 41590_2024_2018_MOESM2_ESM.xlsx-Supplementary_Table_3-Unnamed_89
Genes (30): CMPK2, APOBEC3H, MX1, S100A10, IFIT1, HMGN5, S100A6, CAPG, ANXA1, EIF2AK2, BST2, ISG15, CD68, HERC5, DBNDD2, S100A11, USP18, GCNT1, BEX1, LGALS3, VIM, IFI6, LGALS1, PPFIBP1, CLU, OAS1, F2R, ADA, F12, OASL

Column: 41590_2024_2018_MOESM2_ESM.xlsx-Supplementary_Table_3-Unnamed_90
Genes (30): MRTO4, C1QBP, EIF5A, NDUFAF4, TOMM40, MRPL12, FABP5, BOP1, TRAP1, PYCR1, RRP9, NOP16, APRT, EBNA1BP2, RPS26, IL13, BYSL, IMP4, SRM, LTA, NPW, IFRD2, UCK2, NME1, BCL2L1, PPA1, TIMM13, NHP2, IPO4, PHB1

Column: 41590_2024_2018_MOESM2_ESM.xlsx-Supplementary_Table_3-Unnamed_91
Genes (27): SCG2, PIK3AP1, MITF, ANKRD28, NEBL, ENTPD1, ATP9A, CIMAP1C, NFIL3, NRP1, DGKI, SGMS2, PLD1, TNS3, PTGS1, PTK2, BARX2, CD9, FXYD2, KCNQ2, FGFR1, HRH2, PEG10, ARHGAP8, PTPN14, MMP17, GAS7

Column: 41590_2024_2018_MOESM2_ESM.xlsx-Supplementary_Table_3-Unnamed_92
Genes (30): E2F1, CLSPN, ASF1B, MYBL2, DHFR, BRCA1, TIMELESS, DYNC2I2, ZWINT, MCM10, PKMYT1, TK1, RAD51AP1, RECQL4, DTL, TCF19, UHRF1, PSMC3IP, MCM7, PCNA, GINS2, RAD51, CDT1, CENPU, MCM5, MCM2, TYMS, RAD54L, CHEK1, CDC45

Column: 41590_2024_2018_MOESM2_ESM.xlsx-Supplementary_Table_3-Unnamed_93
Genes (30): UBE2C, ANLN, CCNB1, PLK1, GTSE1, DLGAP5, AURKB, H1-5, DEPDC1B, ASPM, BUB1, PIMREG, TOP2A, NEK2, MXD3, CDKN3, CCNA2, CDC20, CCNB2, KIF2C, HMMR, CDCA8, CDCA3, CENPA, HJURP, NUF2, TROAP, TPX2, BIRC5, HMGB2

Column: 41590_2024_2018_MOESM2_ESM.xlsx-Supplementary_Table_3-Unnamed_94
Genes (28): IL6, GNG4, LTA, TNFAIP8, KCNG1, STAT5A, LHFPL6, SDC4, CCL3, NOP14, CD82, BCL2L1, DAPK1, CRTAM, CCL1, EBI3, SGPP2, ANKRD33B, PYCR1, CCND1, EEF1A2, IER3, HMSD, NBPF14, GADD45B, LMNB2, SNX11, PTP4A3

Column: 41590_2024_2018_MOESM2_ESM.xlsx-Supplementary_Table_3-Unnamed_95
Genes (29): HSPA1B, DDIT4, ZFP36L1, ATF3, BTG2, DUSP1, CD69, FOS, GADD45G, ARC, ZFP36, PPP1R15A, IER2, PLK2, DNAJB1, KLF6, TNF, NR4A1, IER5L, FOSB, ID1, CITED2, JUN, HSPA1A, SERTAD1, EGR1, ID3, TUBA1A, RHOB

Column: 41590_2024_2018_MOESM2_ESM.xlsx-Supplementary_Table_3-Unnamed_96
Genes (30): ZWINT, MAD2L1, MCM7, UBE2T, SMC1B, MCM10, CLSPN, DTL, E2F1, STMN1, TYMS, MCM2, RAD51, TCF19, UHRF1, PCLAF, CDT1, PKMYT1, EXO1, CDK1, CDCA5, CDC6, ASF1B, CDCA7, TK1, GINS2, CHEK1, MCM5, TOP2A, CENPU

Column: 41590_2024_2018_MOESM2_ESM.xlsx-Supplementary_Table_3-Unnamed_97
Genes (26): ITK, ADGRE5, ZEB2, NSUN6, NFKBID, SLC5A3, GALC, ZNF282, NAMPT, SOS1, REL, NFKB1, APBB2, KLRK1, ATP1B3, KDM6B, ZC3H12D, HECW2, ANKRD28, NABP1, PER1, CEMIP2, TP53INP1, TRAF1, DENND4A, SYTL3

Column: 41590_2024_2018_MOESM2_ESM.xlsx-Supplementary_Table_3-Unnamed_98
Genes (24): ZC3H4, TMEM33, ACO1, GLIS2, CXCL10, RAB3A, CDK2, CUL2, HLF, LRG1, NIM1K, PALLD, DHRS12, ONECUT2, NR3C2, PTN, CT55, PXN, DXO, PODXL2, RYBP, FLOT1, MSTO1, TPRG1

Column: 41590_2024_2018_MOESM2_ESM.xlsx-Supplementary_Table_3-Unnamed_99
Genes (27): LGALS1, LST1, NME1, NME2, NKG7, DCTN6, LSP1, MRPL24, UBAC1, COL6A3, CD63, CT45A3, CAMK1, RAB33A, BNIP3, MRTO4, ZNF518B, UQCC2, MT1E, ARL2, YIF1A, H3C1, CAVIN3, SEC11C, GNG4, MUCL1, ZNF605

Column: 41590_2024_2018_MOESM2_ESM.xlsx-Supplementary_Table_3-Unnamed_100
Genes (29): EPOR, ZNF331, ISG20, GPR65, PFKFB3, CXCR4, IL7R, UAP1, BCL3, DUSP5, RNF139, PER1, ZFP36L2, DNAJB9, TOB1, ARL5B, AREG, SDCBP, FOSL2, ZC3H12A, TGIF1, FAM53C, CREM, VPS37B, NR4A3, YPEL5, CYTIP, FFAR3, AVPI1

Column: 41590_2024_2018_MOESM2_ESM.xlsx-Supplementary_Table_3-Unnamed_101
Genes (27): TIMP1, FUOM, GNPDA2, PIKFYVE, MED11, SNX20, EMC6, GZMA, NIF3L1, IL9R, ORMDL3, PPM1N, CISH, ZNF668, PRDX4, PYCARD, GIMAP7, CSTA, CD52, CYP4F22, RAB33A, TMEM120A, CAPN12, UFD1, S100A6, HMHB1, FXYD1

Column: 41590_2024_2018_MOESM2_ESM.xlsx-Supplementary_Table_3-Unnamed_102
Genes (29): IL13, SLC3A2, MTHFD2, HLA-DRB1, FURIN, IL26, HLA-DRB5, SLC16A3, LDLR, TWIST1, TNFRSF18, CSGALNACT1, IL12RB2, NTRK2, DUSP4, GPR15, CLU, RGS1, SLC39A6, GNA15, TIMP1, SLC27A2, SLC1A4, MYADM, HLA-DRA, SLC35E4, IL2RA, PTHLH, ETS2

Column: 41590_2024_2018_MOESM2_ESM.xlsx-Supplementary_Table_3-Unnamed_103
Genes (26): KLRC1, KLRC4, TXK, GZMB, CD27, TTN, ITGAM, GBP5, KLRD1, PLEK, TIGIT, CD8A, ENTPD1, KLRB1, PARP15, NKG7, SELL, CTLA4, CCL4L2, IKZF2, CD7, KLRK1, ZNF496, ADGRG1, FCGR3A, SORL1

Column: 41590_2024_2018_MOESM2_ESM.xlsx-Supplementary_Table_3-Unnamed_104
Genes (27): ICOS, SNX9, ELL2, NFKBIZ, RFX2, REL, AP3M2, TP53INP2, TLE4, RALGAPA1, MAP1LC3A, ZC3H12D, CREM, ZNF331, WDR19, FOSL2, RNF19A, TSC22D2, BORCS5, TSPYL2, GABARAPL1, INSIG1, CEMIP2, TIPARP, CLEC2B, MAP3K8, SYAP1

Column: 41590_2024_2018_MOESM2_ESM.xlsx-Supplementary_Table_3-Unnamed_105
Genes (25): YPEL5, SLC4A10, BICDL1, ABCD3, GTF2B, STAT4, TSC22D2, TRMT5, IFT38, EAF1, FAM184A, BTLA, AREG, OSBPL3, ID1, CNP, NAP1L5, ZNF749, DENND6A, LMLN, CCNH, HERPUD2, PTPN13, ZNF10, DUSP5

Column: 41590_2024_2018_MOESM2_ESM.xlsx-Supplementary_Table_3-Unnamed_106
Genes (24): MAGEH1, ERAP2, CYB561D1, AK9, ZFP62, LIN7C, MLYCD, SLX1A, GLRX2, NBN, LMO7, MTRES1, P2RX7, ASTE1, ZNF600, H6PD, RCOR3, TXNIP, DR1, TMOD2, COG6, CISH, PNKP, TTC39B

Column: 41590_2024_2018_MOESM2_ESM.xlsx-Supplementary_Table_3-Unnamed_107
Genes (29): TNFAIP3, ZFP36, TSC22D2, CDKN1A, NR4A3, NFKBIZ, FOSB, RGS2, CSRNP1, DUSP1, SQSTM1, ETV3, ZNF331, CRY1, NR4A1, JUN, DNAJB1, EGR2, DUSP2, FOSL2, CCNH, JUNB, PPP1R15A, NFKBID, BTG2, IVNS1ABP, CHMP1B, NR4A2, TIPARP

Column: 41590_2024_2018_MOESM2_ESM.xlsx-Supplementary_Table_3-Unnamed_108
Genes (30): RPS3, RPS15, RPS12, RPS27, RPL32, RPL18A, UBA52, RPLP1, RPS29, RPL34, RPS28, RPS18, RPL36, RPS23, RPS27A, RPL37, RPLP2, RPS8, RPL35A, RPL13, RPL7A, RPL23A, RPL39, RPS15A, RPL26, RPL30, RPS14, RPS4X, RPL19, RPL21

Column: 41590_2024_2018_MOESM2_ESM.xlsx-Supplementary_Table_3-Unnamed_109
Genes (30): GFOD1, FOSB, RHOB, RGS2, SLC40A1, FZD3, BTG2, SGK1, MLEC, CTSL, ROR1, KLF6, NEU1, TNF, VSIR, CYP7B1, MOXD1, EGR1, CD69, DNAJB1, HSPA1A, BTLA, JUN, DUSP1, HSPA1B, ATP10D, UGCG, ZFP36, FOS, PPP1R15A

Column: 41590_2024_2018_MOESM2_ESM.xlsx-Supplementary_Table_3-Unnamed_110
Genes (30): PGK1, ATP5MC3, ICA1, FABP5, GBP2, SNRPG, NME2, CORO1B, BATF, LGALS9, PTTG1, SUPT4H1, VDAC1, NDUFV2, STAT1, SAT1, ISG20, NHP2, BACC1, PGAM1, PIM2, C1QBP, CALM3, ATF5, IGFL2, ID3, GPI, SMS, UQCRC2, PRDX3

Column: 41590_2024_2018_MOESM2_ESM.xlsx-Supplementary_Table_3-Unnamed_111
Genes (30): CCNB2, CCNA2, MKI67, STMN1, TPX2, NUSAP1, HMGB2, TROAP, CDCA3, AURKB, NDC80, KIFC1, DLGAP5, CENPF, DEPDC1B, CDK1, H4C3, NCAPH, CDC20, CDCA8, CCNB1, PLK1, CENPA, RRM2, CEP55, CDKN3, APOBEC3B, UBE2C, BIRC5, TOP2A

Column: 41590_2024_2018_MOESM2_ESM.xlsx-Supplementary_Table_3-Unnamed_112
Genes (30): IPO4, NPB, CAV1, LHFPL6, NPW, VDR, CPA5, KAZN, TMEM150C, RGS5, RAMP1, SLC43A3, PTGS1, TNFRSF18, SDC4, CPE, IL18R1, AHSP, PTGIR, TNFRSF9, TNFRSF4, PTPRR, NMB, IL4I1, MEST, SLC29A1, MRC1, EBI3, HILPDA, TNFRSF8

Column: 41590_2024_2018_MOESM2_ESM.xlsx-Supplementary_Table_3-Unnamed_113
Genes (30): CLSTN3, MYO1E, SIRPG, FGFR1, P2RX5, MYB, LAYN, AHI1, PTH2R, CD70, PLPP2, KCNN4, IL10RB, LAT, SLAMF1, ENTPD1, SESN1, AJAP1, CDCA7, ITGAL, IKZF2, NIBAN3, GDF10, MACF1, ZNF292, SLC1A4, SCG2, CD84, APBB2, CLDN5

Column: 41590_2024_2018_MOESM2_ESM.xlsx-Supplementary_Table_3-Unnamed_114
Genes (30): DHFR, MCM2, PCLAF, CDC45, RMI2, MCM7, MCM5, CDT1, RFC3, CHEK1, CDC6, CENPU, DUT, CLSPN, GINS2, CTNNAL1, UHRF1, DYNC2I2, PCNA, TMEM97, POLD1, MCM3, CHAF1B, MCM4, FEN1, TCF19, ZWINT, TYMS, TIMELESS, HELLS

Column: 41590_2024_2018_MOESM2_ESM.xlsx-Supplementary_Table_3-Unnamed_115
Genes (30): CD7, KLRK1, BEX3, CCL4L2, GSTP1, NKG7, CHI3L2, RHOC, CD8A, GZMB, PLEK, CLEC2B, CCL4, MGAT4A, ALOX5AP, CST7, GBP5, KIF5B, EPC1, CISH, SIT1, OASL, GZMA, EOMES, CCL5, PARVG, IL32, CXCR3, GZMH, GZMK

Column: 41590_2024_2018_MOESM2_ESM.xlsx-Supplementary_Table_3-Unnamed_116
Genes (25): SPIB, IFI30, APOE, ACY3, FSCN1, PKIG, S100A8, FTL, DERL3, GSN, GSTP1, JCHAIN, SPI1, EAF2, PTGDS, CCL17, BANK1, TYROBP, S100A9, CST3, LYZ, HOPX, CD79A, APOC1, MZB1

Column: 41590_2024_2018_MOESM2_ESM.xlsx-Supplementary_Table_3-Unnamed_117
Genes (30): NR4A2, DUSP10, ZEB2, SOCS3, FOSL2, CXCR4, TIPARP, DUSP4, PER1, TNFAIP3, PHLDA1, TRIB1, KDM6B, TNFSF9, NR4A1, AREG, TENT5C, PLK2, DDIT4, RGS1, NR4A3, DUSP5, ZNF331, GEM, CREM, CSRNP1, ZFP36, REL, FURIN, RGCC

Column: 41590_2024_2018_MOESM2_ESM.xlsx-Supplementary_Table_3-Unnamed_118
Genes (29): PBXIP1, CDC25B, KLF2, ESYT1, CRIP2, CD55, ANXA1, RASGRP2, S1PR1, UBXN11, MYO1G, EMP3, HVCN1, ARL4C, IL10RA, AQP3, TXNIP, P2RY8, SAMHD1, GPR183, ITGB7, FLNA, LIME1, CDKN2D, NCR3, SELPLG, ADAM8, IL7R, AHNAK

Column: 41590_2024_2018_MOESM2_ESM.xlsx-Supplementary_Table_3-Unnamed_119
Genes (29): TGFB1I1, B2M, SLC7A10, CST7, CCL5, SELENOM, FUT7, CAPN12, LGALS3, FXYD1, ICA1, MIF4GD, CRTAM, CHLSN, TIGIT, HACD1, RAB27A, FXYD5, HLA-B, DHRS7, HLA-C, HLA-F, PDLIM1, HLA-DPA1, PTPRN2, HLA-A, CYSTM1, SNCA, ANXA2

Column: 41590_2024_2018_MOESM2_ESM.xlsx-Supplementary_Table_3-Unnamed_120
Genes (26): PLAC8, CD83, BIN2, CXCR4, CD22, BANK1, CD19, KRT17, MEF2C, PDE4B, HLA-DRA, RALGPS2, TCL1A, HLA-DQB1, HLA-DRB1, FCER2, MS4A1, HLA-DRB5, GSTP1, HLA-DPB1, HLA-DMA, IFI30, HOPX, HLA-DPA1, HLA-DQA1, HLA-DMB

Column: 41590_2024_2018_MOESM2_ESM.xlsx-Supplementary_Table_3-Unnamed_121
Genes (30): H1-5, TROAP, HMMR, CCNA2, CDKN3, KIF2C, CDC20, CENPA, GTSE1, AURKB, CKAP2L, TPX2, CDCA8, BIRC5, UBE2C, PLK1, TOP2A, PRR11, ASPM, CENPE, CCNB1, CENPF, KIF23, CDCA3, NUSAP1, NUF2, DLGAP5, CCNB2, DEPDC1B, CDCA2

Column: 41590_2024_2018_MOESM2_ESM.xlsx-Supplementary_Table_3-Unnamed_122
Genes (30): MARCKSL1, TMSB10, CCDC167, MRPL14, PLA2G2C, CAPG, SLC25A6, COX5A, ISOC2, SNRPC, BANF1, MZT2B, SNRPE, NHP2, S100A16, TIMM13, UQCC2, PLAAT4, SLIRP, PYM1, FKBP1A, SNRPF, GSTO1, C1QBP, RPS17, BIK, CABCOCO1, RPL22L1, HMGA1, DBI

Column: 41590_2024_2018_MOESM2_ESM.xlsx-Supplementary_Table_3-Unnamed_123
Genes (24): CXCL10, HOXD1, NFKBIA, WNT10A, CA8, EPOP, BCAT1, KLF10, ASB2, HIVEP3, PDCD1, CKAP4, TBXAS1, CXCR5, ZBTB32, ITM2A, CPM, CD200, IER3, ARMH1, BTLA, GFOD1, HEYL, COL6A3

Column: 41590_2024_2018_MOESM2_ESM.xlsx-Supplementary_Table_3-Unnamed_124
Genes (29): RGCC, KLF6, DUSP1, BTG1, NR4A1, DDIT3, NELL2, IL7R, CD69, DUSP2, PHLDA1, TSC22D3, JUNB, PPP1R15A, ZFP36L1, FOS, PTGER4, TNFAIP3, CXCR4, FOSB, SLC2A3, GEM, RGS12, TNFSF9, SERTAD1, DUSP10, CSRNP1, BTG2, TUBA1A

Column: 41590_2024_2018_MOESM2_ESM.xlsx-Supplementary_Table_3-Unnamed_125
Genes (27): P2RY8, TBXAS1, RORA, CCR8, LIME1, KCNQ2, STMN3, AQP3, CCND2, HAPLN3, VSIR, PI16, GZMA, CCR7, SYNE2, RASGRP2, S1PR1, SAMD3, LTB, TSPAN2, IL6ST, RNASE6, CD226, DKK3, TRIB2, CD68, TNFSF10

Column: 41590_2024_2018_MOESM2_ESM.xlsx-Supplementary_Table_3-Unnamed_126
Genes (30): CDC45, MCM5, CDC6, TK1, FEN1, PCNA, MCM4, ZWINT, HELLS, FAM111B, E2F1, MCM7, UHRF1, CDT1, UBE2T, CHEK1, BRCA1, CLSPN, DYNC2I2, MCM2, ATAD2, GINS2, MCM10, PCLAF, DHFR, TYMS, CHAF1B, MCM3, DTL, TCF19

Column: 41590_2024_2018_MOESM2_ESM.xlsx-Supplementary_Table_3-Unnamed_127
Genes (26): JAZF1, GRAMD1B, TTN, RAB11FIP1, NCALD, ANKRD36, NLGN1, FARP1, NEK1, RADX, COL4A3, AHI1, VWDE, CRYBG1, FOXP2, COL4A4, HDAC9, PPP1R16B, NABP1, NR4A3, DENND1B, LPIN1, ANKRD28, MYO1F, INPP4B, NPIPB5

Column: 41590_2024_2018_MOESM2_ESM.xlsx-Supplementary_Table_3-Unnamed_128
Genes (28): CLIP2, IL2RA, RFTN1, KCNQ2, BCL2L1, IL1R2, COL4A6, FAM186B, DUSP2, TSPAN33, NR4A1, CFTR, TNFRSF4, HOMER3, REL, WNT10B, RGS1, MYC, PTK2B, RGS16, IL4I1, ICAM1, ZBTB32, WLS, HAPLN3, IL13, TNFRSF18, MTHFD1L

Column: 41590_2024_2018_MOESM2_ESM.xlsx-Supplementary_Table_3-Unnamed_129
Genes (30): CKAP2L, HMMR, ASPM, RRM2, H1-5, KIF2C, TOP2A, TROAP, TPX2, CDK1, DLGAP5, KIF23, MKI67, NCAPG, H2BC9, PRC1, KIFC1, AURKB, ANLN, H2AX, CCNB2, CDCA3, BUB1, KNL1, PLK1, BIRC5, SPC24, NUSAP1, HJURP, KIF18B

Column: 41590_2024_2018_MOESM2_ESM.xlsx-Supplementary_Table_3-Unnamed_130
Genes (30): PAPLN, IGFBP7, COL3A1, TNC, DCN, COL1A1, MME, COL4A2, MMP2, COL1A2, COL6A1, COL18A1, THY1, COL6A6, CCL19, LAMA4, POSTN, FSTL1, ABI3BP, C1S, SFRP2, PRRX1, VCAM1, COL6A2, IGFBP4, C1QTNF1, MMP1, PDGFRB, SPARC, C3

Column: 41590_2024_2018_MOESM2_ESM.xlsx-Supplementary_Table_3-Unnamed_131
Genes (30): LYZ, C1QA, HMOX1, CCL18, CCL13, CCL17, LGMN, TYROBP, PILRA, DNASE1L3, APOE, MRC1, FCER1G, MARCKS, MS4A6A, SELENOP, TMEM176B, CYBB, MAFB, C1QB, RNASE1, C2, F13A1, MMP9, CLEC10A, GPNMB, CD163, AIF1, C1QC, CD209

Column: 41590_2024_2018_MOESM2_ESM.xlsx-Supplementary_Table_3-Unnamed_132
Genes (30): DENND5A, RAB9A, NXPH3, PLAU, POU3F1, JPH4, PTP4A3, H2AZ1, STAT5A, SOCS1, EEF1A2, NFKBIA, CCR6, MGLL, DPYSL2, TRIP10, IL1R2, PHLDA2, LTBP2, GADD45B, GADD45A, SWAP70, BCL2L1, CCR7, ANKRD33B, SLAMF7, ACTB, UMODL1, CD83, LTA

Column: 41590_2024_2018_MOESM2_ESM.xlsx-Supplementary_Table_3-Unnamed_133
Genes (30): TXNIP, CCNG2, TOB1, ISCU, FBXO32, TRIM22, TOMM7, PRDM1, TSC22D3, OAS2, TNFRSF10B, CAST, DDB2, FGL2, LGALS3, TMEM71, GBP5, TUBA4A, PDCD4, PNRC1, BCL3, EVI2B, SH2D1A, CITED2, LTB, AHR, S100A4, HPGD, FDXR, CD52

Column: 41590_2024_2018_MOESM2_ESM.xlsx-Supplementary_Table_3-Unnamed_134
Genes (30): CHAF1A, MCM7, FANCA, FEN1, DTL, PAQR4, MCM2, MCM6, ZWINT, CLSPN, CDC45, MCM3, WDR76, HELLS, CDT1, MCM4, POLD1, RECQL4, CENPU, RMI2, E2F1, DYNC2I2, MCM5, CDC6, TCF19, UHRF1, GINS2, KNTC1, ZGRF1, POLE

Column: 41590_2024_2018_MOESM2_ESM.xlsx-Supplementary_Table_3-Unnamed_135
Genes (30): PRSS23, COL1A1, CCL19, COL6A1, IGFBP3, DPYSL3, CLU, CRISPLD2, FBLN2, CCDC80, HTRA3, COL6A2, CXCL14, SCARA5, ABI3BP, COL3A1, TUBB6, TIMP3, TNC, C3, LUM, COL1A2, DCN, IGFBP5, THY1, PDPN, BGN, IGFBP7, FDCSP, VCAN

Column: 41590_2024_2018_MOESM2_ESM.xlsx-Supplementary_Table_3-Unnamed_136
Genes (30): SLC22A1, IL21, BHLHE40, ARG2, HILPDA, CTH, TIAM2, CPA4, CD70, VEGFA, CAV1, TMCC2, LMNA, TIMP1, MAMLD1, CCL22, EPAS1, CRIP2, ADGRG1, EBI3, CD80, TUBB2A, ID2, GNG4, SLC35E4, CAVIN3, FAM13A, CA9, ANKRD33B, TPPP

Column: 41590_2024_2018_MOESM2_ESM.xlsx-Supplementary_Table_3-Unnamed_137
Genes (30): ITGAX, KYNU, CD14, LYN, FPR3, FGL2, RASSF4, MMP9, SERPINA1, LGALS2, GPNMB, PLA2G2D, CD4, HK3, CYBB, SPI1, PLA2G7, ENPP2, FBP1, TYROBP, GSN, PLEK, APOE, FGR, LYZ, ADAMDEC1, CAPG, PTGDS, CSF1R, CSF2RA

Column: 41590_2024_2018_MOESM2_ESM.xlsx-Supplementary_Table_3-Unnamed_138
Genes (29): HSPE1, MIF, HSP90AB1, GADD45GIP1, PDCD5, POLR2I, LDHB, EBNA1BP2, YWHAG, MICOS10, CHCHD2, NHP2, NUCLEOLIN, FABP5, STOML2, BYSL, ATP5MC3, DCTPP1, SRM, TIMM13, YBX1, NPM3, NDUFAB1, NME1, LYAR, SOD1, CDC123, NOP16, SNRPD2

Column: 41590_2024_2018_MOESM2_ESM.xlsx-Supplementary_Table_3-Unnamed_139
Genes (30): MX1, TRIM22, CNN2, GBP2, OAS3, PGGHG, DDX60, CD52, DHX58, LMO4, IKZF3, SELL, IFIT3, EIF2AK2, ISG15, SESN3, SAMD9L, OAS2, IFI44L, OAS1, IFI44, RIGI, CMPK2, FBXO32, LTB, IFIT1, ZC3HAV1, TRIB2, TNFSF10, ADAM19

Column: 41590_2024_2018_MOESM2_ESM.xlsx-Supplementary_Table_3-Unnamed_140
Genes (30): MFSD2A, LRRC32, PLK3, REL, PTGFRN, IER2, LTA, TAGAP, PIM3, ICAM1, EGR1, HIVEP3, TRAF4, TNFRSF18, BCL2L1, FLT1, TNFSF14, KDM6B, SATB1, IL2RA, EGR2, NFKB2, NFKBID, DUSP2, TNFRSF4, TNF, NR4A1, PTP4A3, EGR3, HRH2

Column: 41590_2024_2018_MOESM2_ESM.xlsx-Supplementary_Table_3-Unnamed_141
Genes (30): TCF19, WDR76, ORC1, MCM5, EXO1, UHRF1, XRCC2, GINS4, FANCI, CDC6, E2F1, CDC45, RECQL4, ZWINT, FAM111B, MCM10, RAD54L, BRCA1, CLSPN, FANCB, ATAD2, FANCA, ATAD5, LIG1, PKMYT1, CHAF1A, ZGRF1, DTL, HELLS, PCLAF

Column: 41590_2024_2018_MOESM2_ESM.xlsx-Supplementary_Table_3-Unnamed_142
Genes (30): UBE2C, PRR11, MKI67, KIF18B, KIF23, BUB1, TOP2A, HJURP, INCENP, CDCA8, NDC80, CCNB2, CEP55, CENPE, KIF20A, CENPF, TPX2, DLGAP5, CCNF, PLK1, KIF14, CDCA2, AURKB, CDC20, HMMR, CDCA3, ASPM, KIF2C, GTSE1, CCNB1

Column: 41590_2024_2018_MOESM2_ESM.xlsx-Supplementary_Table_3-Unnamed_143
Genes (30): CCND1, IER3, TNFRSF18, MYC, GNG8, LIF, INHBA, TNFRSF8, EGR3, TNFRSF4, CD69, RGS16, VDR, PLK3, ANKRD33B, DSC2, TNFSF14, CSF2, EGR2, GJB6, IL4I1, DUSP4, NR4A2, NFKBIA, NR4A1, SDC4, ASTL, CD276, DUSP2, EGR1

Column: 41590_2024_2018_MOESM2_ESM.xlsx-Supplementary_Table_3-Unnamed_144
Genes (28): CPM, COL4A1, ADGRG1, DMD, HLF, LAYN, IL17REL, TRIB1, SCG2, WNT10A, ENTPD1, NID1, PLEKHH3, ASCL1, SYNGR3, RUNX2, ADCY1, IL3RA, RHOBTB3, STAB1, CXCL10, FGL2, ZC3H12D, ENC1, IFI44L, ALOX5AP, CCR10, CNTNAP1

Column: 41590_2024_2018_MOESM2_ESM.xlsx-Supplementary_Table_3-Unnamed_145
Genes (30): CENPE, CDCA2, ASPM, KIF14, NUSAP1, PLK1, HJURP, TROAP, KIF23, KIF2C, CCNF, CEP55, CENPF, AURKB, CDK1, CDCA8, TOP2A, BIRC5, CCNB2, GTSE1, UBE2C, DLGAP5, TPX2, KIF4A, ANLN, PRR11, KIF18B, NUF2, CDCA3, HMMR

Column: 41590_2024_2018_MOESM2_ESM.xlsx-Supplementary_Table_3-Unnamed_146
Genes (30): STON1, BFSP1, SDC1, ATP8B4, TUB, TPPP3, CRIP2, SGMS2, TPPP, CAMK2A, MYADM, CKB, CAMKV, CD24, EMP1, LMNA, FOS, RUBCNL, PGM2L1, ITGB5, FCRL5, ARHGEF40, CLNK, ARHGAP24, RFX2, NRP2, CTXN1, FOSB, DPYSL3, MAMDC2

Column: 41590_2024_2018_MOESM2_ESM.xlsx-Supplementary_Table_3-Unnamed_147
Genes (29): GIMAP4, ST6GAL1, SPOCK2, ADD3, KIAA1217, CACNA1I, FLT3LG, SAMD3, IGSF9B, ANKRD55, STAT5A, SH3BP5, GRAP2, EDAR, RNASET2, FCGRT, LTB, ITGB1, NOSIP, SBK1, STAT5B, RCN3, INF2, MARCKSL1, CD6, EPHB6, KLF2, TRIB2, S1PR1

Column: 41590_2024_2018_MOESM2_ESM.xlsx-Supplementary_Table_3-Unnamed_148
Genes (30): CCNE2, HELLS, FANCA, CDC25A, RAD51, MYBL2, FAM111B, CDC6, PKMYT1, ORC1, PCLAF, CDC45, TYMS, GINS2, GMNN, MCM2, TCF19, DTL, CENPU, MCM4, POLE2, UHRF1, TK1, CDT1, E2F1, PCNA, RAD54L, CLSPN, MCM10, RECQL4

Column: 41590_2024_2018_MOESM2_ESM.xlsx-Supplementary_Table_3-Unnamed_149
Genes (30): ATP2B1, MYO16, MID1IP1, CXCR4, FXYD7, PIM2, RUNX2, SEL1L3, TSC22D3, RGS13, BAIAP3, CLU, TYMP, SMARCA2, ADAM19, ITPR1, NCAPH2, COLGALT1, KLF6, MT-ND2, P2RY11, LSR, ALOX5AP, EVI2B, GIMAP7, IL7R, MT-ND4L, EDA, ACTN4, XRN2

Column: 41590_2024_2018_MOESM2_ESM.xlsx-Supplementary_Table_3-Unnamed_150
Genes (30): GNG4, TMEM130, CHGB, GAS7, ZNF704, TCERG1L, CCBE1, ASPNAT, JAM2, FBXO27, ELAPOR1, STAP1, COL27A1, PDLIM4, PXYLP1, MRC1, CCL24, HIVEP3, ATP9A, ITGB8, POU4F1, CPE, MYB, FXYD6, TNFRSF9, BACH2, MYCN, ACSL6, CD200, CDH4

Column: 41590_2024_2018_MOESM2_ESM.xlsx-Supplementary_Table_3-Unnamed_151
Genes (29): P2RY8, GPRIN1, GZMA, PYCARD, CTHRC1, LRRN3, CRMP1, NTPCR, TOX2, ATP9A, WNT5B, MT1F, ITM2A, SMIM26, IGFL2, NME2, IFITM2, SNTB1, MT1E, AMOT, SHISA2, ARHGEF4, AP1S1, PRMT2IP, NTRK3, LRIG1, LGALS1, CAPG, ISM1

Column: 41590_2024_2018_MOESM2_ESM.xlsx-Supplementary_Table_3-Unnamed_152
Genes (30): PLSCR1, IRF7, RIGI, TRIM25, OASL, PI4K2B, SAMD9L, MX1, CMPK2, EIF2AK2, HELZ2, IFIH1, IFIT2, OAS1, ZBP1, IFIT1, OAS3, OAS2, TNFSF10, ISG15, ISG20, IFIT3, SP110, DDX60L, TRANK1, MX2, IFI35, USP18, HERC5, RSAD2

Column: 41590_2024_2018_MOESM2_ESM.xlsx-Supplementary_Table_3-Unnamed_153
Genes (30): GZMA, ITGA4, BANK1, CD79A, EPHA1, PLCG2, MS4A1, TNFRSF13B, SATB1, RALGPS2, KLRK1, EIF4E3, CD8A, GRAP2, TC2N, THEMIS, IKZF2, PAX5, RASGRP2, GZMK, MATK, BLK, NKG7, CCR5, CD22, CTSW, CCL5, ITGB7, CXCR6, LTB

Column: 41590_2024_2018_MOESM2_ESM.xlsx-Supplementary_Table_3-Unnamed_154
Genes (30): KCNJ2, TNFRSF4, CAVIN3, TNFSF14, EGR1, CCND1, RGS16, FAM174B, CSF2, DUSP2, CD200, NFKB2, PTP4A3, EGR2, F5, RGS4, NFKBID, KIAA1217, IL18R1, EGR3, PIM3, SGPP2, ZBED2, NR4A1, CD9, NFKBIA, SDC4, BCL2L1, IL18RAP, ELL2

Column: 41590_2024_2018_MOESM2_ESM.xlsx-Supplementary_Table_3-Unnamed_155
Genes (30): PRRX1, DCN, IGFBP5, CALD1, DPT, COL1A2, SOD3, COL1A1, SPARC, IGFBP7, CCDC80, CXCL9, CXCL14, GOLM1, C3, CCL19, C1R, IL1R1, MMP2, CLU, RAB13, DIO2, COL6A2, CRABP1, CAVIN1, COL6A1, KRT1, IDO1, LUM, S100A16

Column: 41590_2024_2018_MOESM2_ESM.xlsx-Supplementary_Table_3-Unnamed_156
Genes (30): NCKAP1L, NMB, CDC25B, PPFIBP1, SEC62, DUSP4, PTH2R, HCLS1, H1-10, SGSH, DENND3, ANXA1, S100A6, ICOS, H1-0, CNN2, TOMM7, MAF, TSC22D3, SRGN, IFFO2, IL7R, ARPC1B, CXCL13, SLFN5, NFATC1, CXCR4, ERMP1, DUSP2, H3-3A

Column: 41590_2024_2018_MOESM2_ESM.xlsx-Supplementary_Table_3-Unnamed_157
Genes (30): DLGAP5, CEP55, CCNB2, ASPM, AURKB, CDCA2, GTSE1, PLK1, TOP2A, ECT2, KIF23, SPC24, TPX2, KIFC1, CENPE, CDCA8, HJURP, KIF14, KNL1, CDCA3, TROAP, MKI67, MXD3, HMMR, ANLN, CKAP2L, NUF2, CDK1, BUB1, CENPF

Column: 41590_2024_2018_MOESM2_ESM.xlsx-Supplementary_Table_3-Unnamed_158
Genes (30): SULF2, NAV1, BCL11A, CIITA, IL3RA, FLT3, TNFAIP2, TSPAN15, PTPRS, PLEK, TIFAB, IRF8, LAMP3, DNM1, CDKN1A, JADE3, TSPAN13, WDFY4, CCL22, CLCN5, MYCL, CSF2RA, RUBCNL, FSCN1, MGLL, JCHAIN, MAFF, PLVAP, SPIB, TNFRSF11A

Column: 41590_2024_2018_MOESM2_ESM.xlsx-Supplementary_Table_3-Unnamed_159
Genes (30): C1QA, CSF1R, MMP12, CYBB, GLUL, ADAMTSL4, RNASE1, CD163, MMP14, CLEC10A, C2, FPR3, SDC3, CD209, CCL18, FCGRT, CD68, LYZ, CST3, TYROBP, MMP9, CD14, SLAMF8, CALHM6, C1QB, IFI30, CCL13, EMILIN2, F13A1, C1QC

Column: 41590_2024_2018_MOESM2_ESM.xlsx-Supplementary_Table_3-Unnamed_160
Genes (30): HELLS, ASF1B, MYBL2, EXO1, PCNA, POLE2, MCM2, CHEK1, DTL, ZNF367, UHRF1, PCLAF, FEN1, TK1, FAM111B, CLSPN, CDC45, CENPU, XRCC2, RRM2, BRCA1, FANCA, TYMS, MCM4, ZWINT, RAD51, E2F1, TCF19, MCM10, CDT1

Column: 41590_2024_2018_MOESM2_ESM.xlsx-Supplementary_Table_3-Unnamed_161
Genes (30): VGLL3, TTC29, KIFC3, TMEM177, DNAJC12, JAG2, DNM3, NTNG2, TNFSF4, BMP4, MROH6, PTPRO, ERMP1, BTG2, SOX4, CDC42EP2, SMAD1, MAL, TSC22D3, INO80C, ADGRG1, CD9, PARD3, PPFIBP1, NTRK1, HOMER2, ACP6, CDH23, RIPK2, BBC3

Column: 41590_2024_2018_MOESM2_ESM.xlsx-Supplementary_Table_3-Unnamed_162
Genes (30): DIAPH3, H2AC15, H1-2, CENPM, CDC45, EXO1, H2AC8, H2BC9, CCNE1, H2BC3, ZWINT, CLSPN, H1-4, ASF1B, TK1, TCF19, H1-3, CDCA5, RECQL4, FAM111B, TYMS, CCNE2, E2F7, PKMYT1, ESCO2, RRM2, FANCI, H4C11, PCLAF, H4C3

Column: 41590_2024_2018_MOESM2_ESM.xlsx-Supplementary_Table_3-Unnamed_163
Genes (30): ATP8B2, SIT1, PBXIP1, SAMSN1, ARHGAP18, ERP27, SERTAD2, CD52, SLFN5, CCNG2, CLU, MAGED2, MEF2C, VWA5A, PGGHG, CD82, TSC22D3, IL7R, EMP1, TIMP1, NLRC3, S100A10, CXCR6, CXCR4, FUCA1, CLEC2B, PHLDA1, DDIT4, FBXO32, LPAR6
